Paper: PMC11348550
Gene lists read by software from the paper's tables and supplementary files (Rummagene). Names were converted to human gene symbols, whatever the organism studied; row order is not kept.

Column: 12943_2024_2015_MOESM1_ESM.docx-1-Abbreviation; 12943_2024_2015_MOESM1_ESM.docx-2-Genes
Genes (29): BRD7, BCL7C, BCL7B, SMARCE1, SMARCD1, PHF10, SMARCC1, SMARCC2, SMARCD3, ACTB, DPF3, ARID2, BRD9, SMARCD2, SMARCB1, BCL11B, PBRM1, ACTL6B, SMARCA2, BICRAL, BCL11A, BICRA, ARID1A, SMARCA4, ARID1B, BCL7A, DPF2, SS18, ACTL6A

Column: 12943_2024_2015_MOESM1_ESM.docx-3-Gene_symbol
Genes (21): SMARCB1, PHF10, ARID1A, SMARCC2, SS18, ARID1B, BRD9, BICRA, SMARCC1, BRD7, DPF2, ACTB, BCL11B, SMARCD1, SMARCA2, BCL11A, SMARCD3, BCL7A, BCL7B, PBRM1, SMARCA4

Column: 12943_2024_2015_MOESM1_ESM.docx-4-id; 12943_2024_2015_MOESM1_ESM.docx-5-Gene
Genes (11): ARID1B, SMARCC1, SMARCC2, BRD9, ACTB, PHF10, SMARCD1, SMARCA2, BCL11A, BCL7A, BCL7B
